Gene lists read by software from the paper's tables and supplementary files (Rummagene). Names were converted to human gene symbols, whatever the organism studied; row order is not kept.

Genes (82): ABCA7, ACSS2, ADAMTSL1, AGAP1, ALG5, ANO3, ARMC9, ASS1, ATP5PF, ATXN1, BAP1, BDP1, CAMSAP2, CCDC8, CCNB1, CD320, CEP295, CLIC6, COA3, CPNE3, CRISPLD1, CSMD1, CTBP2, CYSLTR1, DDX3X, DMXL1, DNAH17, DOCK6, EEIG1, EPHB2, FIRRM, FOXN2, GIGYF2, GRIA2, GTPBP3, HDAC7, HLA-DRB1, HMCN2, IGFN1, INCENP, INHBC, IQCB1, IQCN, KCTD4, LCE1F, LRP8, MADCAM1, MDN1, MROH8, MUC2, MYBPC1, MYC, MYRF, NOTCH3, NOVA2, PCDHA2, PHLDA1, PKHD1, PNLIP, PPM1E, PRRT1, PTPRD, RAB12, RAD51B, RRBP1, RUNX1, SEMA6B, SEZ6L2, SLC12A3, SLC4A9, STARD9, STYK1, SYNE3, TGS1, TMEM18, TPRX1, TRERF1, YAF2, ZFP36L1, ZHX3, ZNF226, ZNF318
Column: 12967_2015_485_MOESM1_ESM.xlsx-Table_S5-Unnamed_3

Paper: PMC4422481
